Paper: PMC5995175
Gene lists read by software from the paper's tables and supplementary files (Rummagene). Names were converted to human gene symbols, whatever the organism studied; row order is not kept.

Column: oncotarget-09-26586.nxml--Enzymes
Caption: factor in the kidney diseases [5]. PGs are abundantly produced in the kidney (Table **1**)  Renal distributions of catalytic enzymes of PGsCOX-1COX-2PGESmPGES-2cPGESPGISTXASPGDSPGF2α synthase
Genes (6): PTGES, PTGES2, PTGES3, PTGIS, PTGS2, TBXAS1
